Paper: PMC10121712 (part 14 of 38)
Source: Rummagene, which extracts columns of genes from supplementary tables. Genes are given as human symbols even where the study used another organism, and not in the table's order.

Column: 41467_2023_37437_MOESM11_ESM.xlsx-Microglia_3_8-Unnamed_0
Caption: compared to all other cell states in the same cell type (Supplementary Datasets 7, **8**)  Supplementary Dataset 8
Genes (2167): AADAT AASDHPPT ABAT ABCA2 ABCA3 ABCA8 ABCB10 ABCC2 ABCC4 ABHD13 ABHD3 ABI2 ABTB2 ACAD10 ACADSB ACAP3 ACBD6 ACER2 ACIN1 ACTR3C ACVR1 ACVR1C ACYP2 ADAM12 ADAM19 ADAM22 ADAM28 ADAM9 ADAMTS18 ADAMTSL3 ADAR ADARB2 ADCY10 ADCY5 ADCY7 ADD3 ADGRA3 ADGRE2 ADGRG1 ADGRL3 ADGRV1 ADI1 ADIPOR2 ADPRH ADPRHL1 ADPRS ADRB2 AFDN AGAP1 AGO4 AGTRAP AHCTF1 AHCYL2 AHSA1 AIF1L AIFM1 AJAP1 AJM1 AK3 AK5 AK9 AKAP11 AKAP19 AKAP6 AKIRIN2 AKR1A1 AKT2 ALAS1 ALDH3A2 ALDH6A1 ALG1L2 ALMS1 AMER2 ANAPC10 ANAPC11 ANAPC16 ANAPC7 ANGEL2 ANGPTL2 ANK2 ANK3 ANKAR ANKH ANKIB1 ANKRD12 ANKRD18A ANKRD23 ANKRD28 ANKRD31 ANKRD36 ANKRD36B ANKRD36C ANKRD37 ANKRD42 ANKRD6 ANKRD7 ANKS1A ANKS1B ANLN ANO4 ANXA1 AOAH AOPEP AP4B1 APBB2 APCDD1 APIP APLF APLP1 APOD APOLD1 APP APTX ARAP1 ARAP2 ARB2A ARFGEF3 ARFIP1 ARHGAP12 ARHGAP15 ARHGAP17 ARHGAP21 ARHGAP25 ARHGAP26 ARHGAP35 ARHGAP39 ARHGAP5 ARHGEF37 ARHGEF9 ARID1B ARIH1 ARK2N ARL10 ARL6 ARL6IP5 ARMC10 ARMH3 ARPP21 ASAP2 ASB6 ASNS ASPA ASTN2 ASXL1 ASXL2 ASXL3 ATAD3C ATF2 ATF7IP ATG12 ATG13 ATG2B ATG4B ATG4C ATL1 ATOSA ATP10B ATP10D ATP11A ATP11B ATP2B4 ATP2C1 ATP5F1E ATP5MJ ATP5PF ATP6V1C1 ATP6V1H ATP8A1 ATP8B4 ATP9A ATPSCKMT ATRX ATXN1 AZIN1 B3GAT1 B4GALT1 BAALC BACE1 BACE2 BACH1 BACH2 BAG3 BANF1 BANP BAZ2A BAZ2B BBS2 BBS9 BBX BCAR1 BCAS1 BCAT2 BCL11A BCL2L11 BCL9 BEND3 BET1 BHLHE41 BID BLTP1 BMERB1 BMP2K BMPR1A BNIP3 BOK BPTF BRCC3 BRMS1L BRWD3 BST2 BTBD19 BTBD3 BTG2 BTRC C10orf90 C11orf68 C11orf96 C12orf43 C12orf76 C14orf132 C17orf67 C1orf198 C1orf52 C21orf91 C2CD3 C2orf69 C5 C5orf24 C9orf153 C9orf78 C9orf85 CA2 CABYR CACNA1D CACNA2D1 CACYBP CADM1 CADM2 CALCOCO2 CALN1 CAMKV CAMTA1 CAPS CARM1 CARNS1 CARS1 CASKIN2 CASP1 CASP3 CASP5 CASP7 CAV3 CBR1 CCDC117 CCDC122 CCDC126 CCDC13 CCDC149 CCDC171 CCDC18 CCDC194 CCDC3 CCDC34 CCDC59 CCDC7 CCDC81 CCDC88A CCDC91 CCDC93 CCM2 CCND2 CCNG2 CCNT2 CCP110 CCR1 CCT3 CCT4 CCT5 CCT7 CD14 CD22 CD247 CD300A CD58 CD74 CD82 CD9 CDC14B CDC16 CDC25B CDC42BPA CDH1 CDH13 CDH19 CDH2 CDH20 CDH8 CDK12 CDK13 CDK14 CDK17 CDK18 CDK19 CDK2AP2 CDKL1 CDKL3 CDON CEBPB CEBPD CEBPG CEMIP CEMIP2 CENPB CENPQ CENPV CEP126 CEP164 CEP170 CEP290 CEP44 CEP78 CEP85 CEP97 CERCAM CERS6 CFAP161 CFAP251 CFAP70 CFL2 CGAS CGN CHCHD10 CHCHD4 CHCHD7 CHD1 CHD5 CHD6 CHD7 CHDH CHIC2 CHID1 CHLSN CHMP5 CHMP6 CHORDC1 CHST11 CHST3 CHST7 CHSY1 CILK1 CKS2 CLASP1 CLASP2 CLDN12 CLDND1 CLEC2B CLEC7A CLIC2 CLIP2 CLIP4 CLK1 CLK3 CLMN CLNS1A CLOCK CMC1 CMTM4 CNDP1 CNDP2 CNKSR3 CNN3 CNOT2 CNOT4 CNOT6L CNOT7 CNP CNTN2 CNTNAP4 COBL COG5 COG6 COL16A1 COL4A5 COL6A1 COL7A1 COL8A2 COL9A2 COLGALT1 COLGALT2 COMMD2 COPA COPS2 COQ8A CORO2B CPAMD8 CPD CPEB1 CPEB2 CPEB4 CPED1 CPOX CRB1 CRELD1 CREM CRIPT CRNKL1 CRPPA CRTAC1 CRYAB CRYZ CSF1 CSF1R CSF2RA CSF3R CSMD2 CSMD3 CSNK1G1 CSNK1G3 CSRP1 CST3 CTBS CTF1 CTNNA2 CTNNA3 CTNND2 CTSB CTSC CTTN CWC27 CWF19L2 CXXC4 CYB5A CYB5R4 CYBA CYFIP1 CYP20A1 CYP27A1 CYP2U1 CYP39A1 CYP7B1 CYSLTR1 CYTH4 CZIB DAAM2 DAZAP1 DCAF17 DCAF5 DCC DCDC1 DCLK2 DCP1B DCTN2 DCUN1D4 DDX17 DDX21 DDX3Y DDX52 DDX60 DEDD2 DEMA1 DENND2A DENND3 DENND4A DGKE DGKI DHCR24 DIP2C DIPK1C DISC1 DIXDC1 DLC1 DLEC1 DLG1 DLG2 DLG5 DLL1 DMD DMXL1 DNAAF4 DNAH12 DNAI4 DNAJA1 DNAJA4 DNAJB1 DNAJB2 DNAJB6 DNAJC1 DNAJC21 DNAJC24 DNAJC6 DNASE1 DNER DNM2 DNM3 DNTTIP2 DOC2A DOCK1 DOCK10 DOCK3 DOCK9 DOHH DOK3 DONSON DPF3 DPH3 DPH5 DPYSL5 DRG1 DSCAML1 DSEL DST DTNBP1 DUSP10 DUSP2 DUT DVL2 DYM DYNC1I1 DYNC1LI2 DYNLRB1 DYRK4 DYSF E2F3 E2F4 E2F5 EAF2 EARS2 EBF4 ECE1 ECHS1 ECM1 EDIL3 EEF2 EEIG1 EEIG2 EEPD1 EFCAB13 EFCAB7 EFHD1 EFR3B EGLN3 EHBP1 EHBP1L1 EIF1AD EIF2AK2 EIF2B1 EIF2S3B EIF3A EIF3H EIF4E3 EIF4G3 ELAPOR2 ELAVL1 ELAVL3 ELAVL4 ELL ELMOD2 ELOVL5 ELP2 ELP4 EMC2 EML2 EMSY ENAH ENGASE ENOX1 ENPP2 ENTPD1 EPC2 EPHX1 EPN2 ERAP2 ERBB3 ERBB4 ERBIN ERC2 ERLEC1 ERMP1 ETS2 ETV6 EVI5L EXOC1 EXOC4 EXOC5 EXOC6B EXOC8 EXT1 EXT2 EYA3 EYA4 FA2H FAF1 FAM107B FAM117B FAM120C FAM124A FAM135B FAM13C FAM151B FAM168A FAM169A FAM171A1 FAM171B FAM184A FAM185A FAM222A FAM234A FAM24B FAM32A FAM8A1 FAN1 FANCL FAT1 FAT4 FAXDC2 FBF1 FBN1 FBRSL1 FBXL14 FBXL17 FBXL20 FBXL7 FBXO15 FBXO25 FBXO32 FBXO45 FBXO5 FCER1G FCGR1A FCGR3A FEM1C FERMT2 FEZ1 FGD2 FGF1 FGFR1 FGFR2 FGL2 FHDC1 FIGN FKBP15 FKBP4 FKBP5 FKBP9 FLNA FLOT1 FLVCR2 FMN2 FMNL2 FNDC3B FNTB FOLH1 FOXN3 FOXRED1 FPR1 FRK FRMD3 FRMD5 FRMD6 FRYL FSD1L FSTL3 FTO FUT8 FUT9 FXR1 FXR2 FYN G2E3 G3BP1 GAB2 GAB3 GABPA GABPB1 GABPB2 GALC GALM GALNT1 GALNT13 GALNT15 GAMT GANAB GANC GAS2 GAS6 GATB GATM GBP3 GCA GCDH GCFC2 GCLC GCNA GDAP1 GET3 GFM2 GFPT2 GK GKAP1 GLDN GLRX3 GLRX5 GLS GLTP GLYATL2 GMCL1 GMPR GNA15 GNAI1 GNAO1 GNAZ GNB4 GNPAT GOLGA3 GOLGA4 GOLGA7 GOLPH3 GOLPH3L GPBP1 GPC5 GPHN GPHRA GPHRB GPM6B GPN1 GPR108 GPR135 GPR137C GPR37 GPR75-ASB3 GPRASP3 GPRC5B GPS1 GPSM2 GPT2 GRAMD1A GRAMD2B GRB10 GRB2 GREM1 GRIA1 GRIA2 GRID1 GRID2 GRIK4 GRK4 GRM3 GSDME GSTP1 GTF2E1 GTF3C3 GTPBP1 GTPBP10 GUCA1B GUCY1A2 GUCY1B1 GUF1 H1-10 H3-3A H4C5 H4C8 HACD1 HACD4 HAPLN2 HAVCR2 HBP1 HBS1L HCK HCN2 HDAC11 HDAC5 HDAC9 HDX HEBP2 HECA HECW2 HELLS HENMT1 HERC4 HEY2 HHIP HIBCH HIF1A HIKESHI HINT3 HIP1 HIP1R HIPK1 HIVEP3 HK1 HLA-A HLA-B HLA-DPA1 HLA-DPB1 HLA-DQB1 HLA-DRA HLA-DRB1 HLA-E HMGB1 HNRNPA2B1 HNRNPU HP1BP3 HPCA HPCAL1 HPRT1 HRH2 HS1BP3 HS3ST5 HSD11B1 HSD17B6 HSP90AA1 HSP90AB1 HSPA12A HSPA13 HSPA1A HSPA1B HSPA2 HSPA4 HSPA4L HSPA6 HSPA8 HSPA9 HSPB1 HSPD1 HSPE1-MOB4 HSPG2 HSPH1 HTATIP2 HUNK HUS1 HVCN1 IBA57 ICA1L IER5 IFI16 IFI27L1 IFI27L2 IFI44 IFIH1 IFIT1 IFIT2 IFRD1 IFT140 IFT172 IFT43 IFT46 IFT88 IFTAP IGSF11 IGSF21 IKZF1 IKZF2 IKZF4 IKZF5 IL10RA IL12RB2 IL17D IL17RA IL17RB IL1RAP IL1RAPL1 IL4R IMMP2L INF2 ING1 ING2 INPP1 INPP5A INTS10 INTS3 INVS IQCJ-SCHIP1 IQCK IQSEC1 IQUB IRAK1 IRF2BP1 IRF2BP2 ISCA1 ISCA2 ITGA2 ITGA3 ITGA9 ITGAV ITGB1BP1 ITGB2 ITGB3BP ITGB8 ITM2B ITPK1 ITPKC ITPR1 ITPRID2 JADE1 JAK3 JAKMIP2 JAKMIP3 JAM3 JMJD6 JMY JOSD2 JRKL JUN JUND KANK1 KANSL1L KAT6A KATNAL2 KAZN KBTBD6 KCNE1 KCNH8 KCNIP1 KCNIP3 KCNJ10 KCNJ2 KCNK1 KCNK13 KCNMB4 KCNQ3 KCTD1 KCTD16 KCTD3 KCTD8 KDM2A KDM5A KDM6A KHDRBS1 KIAA0513 KIAA0586 KIAA0930 KIAA1755 KICS2 KIF13A KIF13B KIF1B KIF27 KIF3A KIF5C KIF6 KIFC2 KIRREL3 KLC4 KLF15 KLHDC1 KLHL2 KLHL21 KLHL24 KLHL25 KLHL3 KLHL32 KLHL4 KLHL5 KLK6 KLKB1 KLRD1 KMT2C KMT5C KNOP1 KNSTRN KRABD5 KRT10 KSR1 KTN1 KXD1 KYAT1 LACTB2 LAMA2 LAMP2 LAMTOR1 LANCL1 LANCL2 LAPTM5 LARP4 LARP4B LARP6 LASP1 LAYN LCP1 LDLRAD3 LDLRAD4 LDLRAP1 LEPR LGALS1 LGR4 LHFPL3 LHFPL6 LIAS LIFR LIMCH1 LIMD1 LIMK2 LIN52 LIN7C LINC02210-CRHR1 LITAF LMNA LMTK1 LONP1 LPAR6 LPGAT1 LRIF1 LRIG1 LRP11 LRP1B LRP2 LRP2BP LRP4 LRPPRC LRRC1 LRRC37A2 LRRC58 LRRC63 LRRC7 LRRC8A LRRTM3 LRTM3 LSAMP LSMEM1 LSS LTBR LYG1 LYN LYPLAL1 LYRM4 LYSMD2 LYSMD3 LYST LZTS2 LZTS3 MACF1 MACIR MACROD1 MAFB MAFG MAG MAGI2 MAGI3 MAIP1 MAL MAML3 MAP2 MAP2K1 MAP2K4 MAP2K5 MAP3K3 MAP3K4 MAP3K8 MAP4K3 MAP4K5 MAP7 MAPK1IP1L MAPK3 MAPK6 MAPK8IP1 MAPRE3 MAPT MARCHF2 MARCHF6 MARK3 MAT2A MATN2 MATR3 MAU2 MAZ MB21D2 MBD5 MBNL2 MBOAT2 MBOAT7 MBP MCM3AP MCM8 MCU MDGA2 ME1 MEAF6 MECP2 MED4 MED9 MEGF10 MEGF11 MEIS2 METAP1D METTL15 METTL16 METTL21A METTL26 METTL4 METTL6 METTL9 MFAP3 MFAP3L MFGE8 MFSD1 MGAT3 MGAT4A MGLL MIB1 MICAL3 MICALL2 MICB MICU1 MID1IP1 MID2 MIEN1 MIER3 MIGA1 MINDY3 MINPP1 MITD1 MITF MKNK1 MKNK2 MLH1 MLH3 MLXIP MND1 MNDA MOB2 MOB4 MOBP MOG MOK MORC3 MORC4 MOSPD2 MOV10 MPDZ MPHOSPH8 MRAS MRFAP1L1 MRPL1 MRPL10 MRPL18 MRPL43 MRPL44 MRPS18C MRPS5 MRPS6 MS4A4A MS4A6A MSANTD2 MSANTD4 MSH4 MSN MST1 MT3 MTARC1 MTERF2 MTF1 MTHFD1L MTHFD2L MTHFSD MTLN MTMR2 MTMR7 MTX2 MVB12A MXD1 MXI1 MYBL1 MYG1 MYH14 MYLK3 MYO1D MYO6 MYOM1 MYRF NAA16 NAALADL2 NABP1 NACC2 NADK2 NAIP NALCN NARS2 NASP NBDY NCAM1 NCAM2 NCAPD2 NCK2 NCKAP1 NCKAP5L NCOA2 NCOA7 NCSTN NDC1 NDRG1 NDRG2 NDUFA10 NDUFB4 NEB NEBL NECAB1 NECTIN1 NECTIN2 NEDD4 NEDD4L NEK10 NEK6 NEO1 NEXN NFASC NFATC2 NFE2L2 NFIA NFIB NFIX NIBAN1 NICOL1 NINL NIPBL NISCH NKAIN1 NKAIN2 NKRF NKX2-2 NKX6-2 NLGN1 NLK NOL3 NOP10 NOP56 NOP58 NOS1 NOVA1 NPAS3 NPRL2 NPRL3 NPTX2 NR1D2 NR1H3 NR2C1 NR2C2 NR3C1 NRF1 NRIP1 NRP2 NRXN3 NSD2 NSFL1C NSMCE2 NSUN6 NT5DC1 NTM NTRK2 NUBPL NUCB2 NUDC NUDT9 NUMB NUP210 NUP214 NUPR1 OAS2 OAT OFD1 OGA OGFOD2 OGFRL1 OGT OLIG1 OLR1 OPA1 OR3A2 ORC4 OSBP2 OSBPL9 OTUD7A OTUD7B OTULIN OXNAD1 OXR1 P2RX7 P4HA1 P4HA2 PABPC1 PACSIN2 PAIP2B PAK5 PALD1 PALM2AKAP2 PAN2 PAPOLA PAPOLG PAPSS1 PAQR4 PARD3 PARN PARP10 PARP12 PATL2 PAXBP1 PBX1 PCBD1 PCDH10 PCDH17 PCDH9 PCDHB4 PCGF5 PCLO PCNA PCNT PCNX1 PCNX2 PCSK6 PDE1A PDE1C PDE4B PDE4DIP PDE7A PDIA2 PDK4 PDP2 PDS5B PDZD2 PDZRN3 PDZRN4 PEA15 PEG10 PELI1 PEX3 PEX5L PEX6 PFKFB3 PGAP1 PGBD4 PGM2 PGM3 PHACTR3 PHAF1 PHC1 PHC2 PHC3 PHF14 PHF2 PHF20 PHF8 PHGDH PHIP PHLDB1 PHLPP1 PHTF1 PHYHIPL PHYKPL PICALM PIEZO1 PIEZO2 PIGA PIGT PIK3AP1 PIK3C2B PIK3CA PIK3R1 PIK3R6 PIM1 PIN4 PIP4K2A PIP4K2C PIP5K1C PIR PITPNA PIWIL4 PJA1 PKD1 PKDCC PKP4 PLA2G4C PLAAT3 PLCB2 PLCB4 PLCG2 PLCL1 PLD5 PLD6 PLEKHA1 PLEKHB1 PLEKHF2 PLEKHG3 PLEKHH1 PLEKHH2 PLK3 PLOD1 PLOD3 PLPP2 PLPPR1 PLRG1 PLS3 PLSCR1 PLXNA1 PLXNA3 PMAIP1 PMP2 PMP22 PMPCB PMVK PNISR PNLDC1 PNPLA7 PNPLA8 PNRC2 POC5 POLA1 POLB POLK POLR2F POLR2J POLR2K POLR2L POMT2 PON2 POR POT1 POU2F2 POU3F2 POU3F3 PPA1 PPARD PPARG PPFIA2 PPFIBP1 PPID PPIL6 PPM1A PPM1H PPME1 PPP1CC PPP1R11 PPP1R12B PPP1R15A PPP1R15B PPP1R16B PPP1R3C PPP1R3E PPP1R9A PPP2CB PPP2R1B PPP2R2A PPP2R2B PPP2R3A PPP2R5A PRDM4 PRDM6 PRDX1 PRELID2 PREX1 PRIM2 PRIMA1 PRKACB PRKAG2 PRKCA PRKCZ PRKD1 PRKD2 PRKD3 PRMT3 PRNP PROS1 PROSER1 PROX1 PRPF31 PRPF40B PRR12 PRR5L PRRC1 PRUNE1 PRUNE2 PSD2 PSG8 PSMB1 PSMD11 PSPC1 PSPH PSTPIP2 PTBP2 PTER PTGES3 PTN PTOV1 PTP4A2 PTPN1 PTPN13 PTPN2 PTPN21 PTPRC PTPRD PTPRE PTPRF PTPRK PTPRS PTPRZ1 PURB PURG PUS7L PWWP2A PXK PXMP4 PXN PXYLP1 PYGB QDPR QSER1 RAB11FIP4 RAB20 RAB30 RAB39A RAB39B RAB3IP RAB40B RAB9A RAD18 RAD9B RAI14 RALGAPA1 RALGDS RALGPS1 RANGAP1 RAP1GDS1 RAPGEF3 RAPGEF5 RARS2 RASA2 RASGEF1A RASGRF1 RASGRF2 RASGRP3 RASSF3 RASSF8 RB1 RBAK-RBAKDN RBFOX2 RBM28 RBM45 RBM47 RCAN1 RCAN2 RCN2 RDX REC8 RECK REEP3 REL RELN RENBP REPS2 RETREG1 RFC4 RFFL RFTN2 RFXAP RGCC RGN RGS17 RGS2 RHBDD1 RHBDD3 RHBDF2 RHOBTB3 RIF1 RILPL1 RIMOC1 RIN3 RIPK2 RMDN1 RNF130 RNF144A RNF145 RNF149 RNF152 RNF157 RNF169 RNF208 RNF220 RNF6 RNLS ROBO1 ROR1 RORA RPL30 RPL37A RPP38 RPRD1B RPS5 RRAGB RRAGD RSBN1L RSPH3 RTN4 RUFY2 RUNX1 RUNX2 RUSF1 RUVBL2 RWDD2A RYBP S100A11 S100A6 SACS SAMD1 SAMD12 SAMD4A SAMD9 SAMTOR SANBR SARAF SASH1 SAT1 SAXO2 SAXO6 SBNO2 SCAF11 SCAMP5 SCARB2 SCD5 SCN1B SCOC SCRIB SDR39U1 SEC22C SEC61G SELENOK SELENOW SEM1 SEMA3B SEMA3C SEMA4B SEMA5A SEMA6A SEPTIN4 SEPTIN7 SEPTIN8 SERF2 SERHL2 SERINC5 SERPINB1 SERPINB9 SERPINH1 SESN3 SESTD1 SETD4 SETD5 SETMAR SEZ6L SF3B6 SFMBT2 SFR1 SFRP1 SGCD SGCE SGIP1 SH3BGR SH3BGRL3 SH3D19 SH3GL3 SH3RF1 SH3RF3 SH3TC1 SH3TC2 SHANK3 SHC4 SHISA4 SHMT2 SHPRH SHQ1 SHROOM1 SHROOM4 SHTN1 SIAH2 SIDT2 SIGIRR SIGLEC10 SIGLEC9 SIK2 SIK3 SIPA1L1 SIPA1L2 SIRT2 SIRT7 SKIC8 SKIL SKP2 SLA SLAIN1 SLAMF8 SLBP SLC11A1 SLC11A2 SLC12A2 SLC12A7 SLC16A3 SLC17A9 SLC1A3 SLC1A4 SLC20A1 SLC24A2 SLC25A24 SLC25A27 SLC25A28 SLC25A39 SLC25A46 SLC25A53 SLC26A6 SLC2A12 SLC2A5 SLC31A2 SLC35B3 SLC37A2 SLC38A1 SLC38A6 SLC39A11 SLC3A2 SLC44A1 SLC45A3 SLC48A1 SLC4A2 SLC5A11 SLC6A11 SLC6A12 SLC6A15 SLC6A8 SLC7A11 SLC7A14 SLC8B1 SLCO2B1 SLFN12 SLIRP SLIT2 SLX4IP SMAD1 SMARCA1 SMARCAD1 SMC5 SMC6 SMG5 SMIM10L1 SMIM12 SMIM29 SMOC1 SMURF1 SMYD3 SMYD5 SNAP23 SNRNP48 SNRPD2 SNRPF SNTB1 SNX25 SNX29 SNX3 SNX33 SOBP SOCS4 SOCS7 SOD1 SORBS1 SORCS1 SOS1 SOX10 SOX12 SOX2 SOX8 SPART SPATA6 SPATA6L SPATS2L SPECC1 SPESP1 SPHK2 SPINDOC SPOCK1 SPOCK3 SPP1 SPRED1 SPRYD7 SPTBN1 SPTLC2 SQOR SQSTM1 SRCIN1 SRFBP1 SRGAP1 SRGAP2B SRGAP3 SRGN SRP19 SRPK2 SRSF2 SS18L2 SSH1 SSH2 SSNA1 SSRP1 ST13 ST18 ST3GAL1 ST3GAL6 ST6GAL1 ST7L ST8SIA1 STAG1 STAG2 STAM2 STAMBP STARD13 STAT3 STAT6 STING1 STIP1 STK10 STK25 STK39 STK4 STK40 STOM STOML2 STPG1 STPG2 STX10 STXBP4 STXBP6 SUCLG1 SUGT1 SULT1C2 SUN2 SUPT7L SUSD1 SUSD6 SVEP1 SVIP SWAP70 SYNC SYNDIG1 SYNE1 SYNE2 SYNE3 SYNJ2 SYT14 SYT9 SYTL2 TAB1 TACC1 TAF1A TAF7 TAFA4 TAFA5 TAMM41 TANK TAOK3 TARS3 TASOR TATDN3 TBC1D1 TBC1D14 TBC1D2B TBC1D32 TBC1D5 TBC1D7 TBC1D8 TBCD TBCE TBCK TBPL1 TBXAS1 TCEA2 TCEAL4 TCEAL9 TCEANC TCEANC2 TCF4 TCOF1 TCP1 TCP11L2 TCTN1 TDP2 TDRD3 TDRD6 TECPR2 TECR TENT5A TF TFDP2 TFRC THAP1 THAP3 THAP6 THAP8 THAP9 THBS4 THNSL2 THRA TIMM8A TIMMDC1 TJP1 TLE4 TLL2 TLN2 TLR2 TM2D3 TMBIM1 TMC7 TMCC2 TMCO4 TMED5 TMEFF2 TMEM106B TMEM108 TMEM116 TMEM123 TMEM131 TMEM132C TMEM135 TMEM144 TMEM151A TMEM161B TMEM163 TMEM169 TMEM178B TMEM181 TMEM185A TMEM230 TMEM235 TMEM243 TMEM25 TMEM255A TMEM68 TMEM69 TMEM79 TMF1 TMTC2 TNFRSF1B TNFSF13B TNIK TNK2 TNKS TNRC6B TNRC6C TNS1 TNS2 TNS3 TNXB TP53BP1 TPD52 TPD52L1 TPD52L2 TPM1 TPM3 TPP1 TPP2 TPPP TPRN TPST2 TRAF2 TRAF6 TRAM2 TRAPPC2L TRERF1 TRIM14 TRIM2 TRIM23 TRIM24 TRIM26 TRIM52 TRIM56 TRIM9 TRIP11 TRMT11 TRMT112 TRPC5 TRPM6 TRUB1 TSC22D1 TSC22D4 TSGA10 TSHZ1 TSLIG1 TSLIG2 TSNARE1 TSPAN14 TSPAN5 TSPYL2 TTC28 TTLL11 TTLL7 TTYH2 TUBA1A TUBB4B TUBE1 TULP3 TULP4 TYMP TYRO3 U2AF2 UBALD1 UBAP1L UBB UBC UBE2B UBE2D2 UBE2D3 UBE2H UBE2L6 UBE2S UBE3D UBE4A UBE4B UBLCP1 UBQLN1 UBR2 UBR3 UBXN2A UCHL1 UCHL3 UCN UFL1 UGCG UGGT2 UGT8 UMAD1 UNC5C UPP1 UPP2 UQCC6 USP13 USP18 USP20 USP22 USP25 USP31 USP44 USP45 USP47 USP54 USP8 USPL1 UTP23 UTP25 UTY VAMP4 VHL VMA21 VMP1 VOPP1 VPS50 VPS53 VPS72 VPS8 VTI1A VTI1B VWA1 VWA5A VWA8 VWF WASF1 WASHC2A WASHC2C WBP11 WDFY3 WDPCP WDR19 WDR27 WDR41 WDR43 WDR59 WDR6 WDSUB1 WHRN WNT5A WWTR1 XPNPEP3 XPO1 XPOT YLPM1 YPEL2 YTHDC1 YWHAQ ZBED5 ZBED8 ZBTB1 ZBTB11 ZBTB20 ZBTB33 ZBTB45 ZC3H11B ZC3HAV1 ZCCHC2 ZCCHC24 ZDHHC11 ZDHHC15 ZDHHC20 ZDHHC21 ZDHHC9 ZER1 ZFAND2A ZFAND3 ZFAT ZFHX4 ZFP2 ZFP36L1 ZFPL1 ZFTRAF1 ZFYVE26 ZFYVE9 ZGLP1 ZIC1 ZMAT1 ZMAT3 ZMYND8 ZNF106 ZNF124 ZNF133 ZNF135 ZNF169 ZNF253 ZNF280D ZNF282 ZNF318 ZNF334 ZNF337 ZNF345 ZNF365 ZNF382 ZNF397 ZNF415 ZNF429 ZNF462 ZNF471 ZNF473 ZNF483 ZNF487 ZNF507 ZNF514 ZNF519 ZNF521 ZNF525 ZNF532 ZNF536 ZNF549 ZNF568 ZNF571 ZNF606 ZNF608 ZNF610 ZNF638 ZNF667 ZNF680 ZNF704 ZNF706 ZNF708 ZNF717 ZNF736 ZNF75A ZNF761 ZNF765 ZNF771 ZNF83 ZNF850 ZNF875 ZNF91 ZNF98 ZNHIT3 ZRANB1 ZSCAN31 ZSWIM6 ZSWIM7 ZSWIM9

Column: 41467_2023_37437_MOESM11_ESM.xlsx-Microglia_3_all-Unnamed_0
Caption: compared to all other cell states in the same cell type (Supplementary Datasets 7, **8**)  Supplementary Dataset 8
Genes (986): A2M ABCA2 ABCA3 ABCA8 ABCB10 ABCC5 ABHD2 ABL2 ACER3 ACSL1 ACVR1 ACVR1B ACVR2B ADAM9 ADAMTS18 ADARB2 ADD3 ADGRA3 ADGRB3 ADGRE1 ADGRE2 ADGRG1 ADGRL3 ADRB2 AFF3 AGAP1 AGFG1 AHNAK AK5 AKAP6 AKR1A1 AKT3 ALDH3A2 ALOX15B ALOX5 ALPK1 AMER2 ANK3 ANKDD1A ANKH ANKRD17 ANKRD22 ANKRD23 ANKRD28 ANKRD36 ANKRD36B ANKRD44 ANKS1A ANKS1B ANLN ANO4 APBB2 APOLD1 ARFGEF3 ARHGAP10 ARHGAP12 ARHGAP21 ARHGAP23 ARHGAP25 ARHGAP26 ARHGAP31 ARHGEF37 ARID5A ARMC2 ARRDC2 ARSK ASAH1 ASPA ASTN2 ASXL1 ATF5 ATF6 ATF7IP ATG13 ATG3 ATG4A ATG4C ATM ATOSA ATP11A ATP11C ATP13A3 ATP2B4 ATP8A1 ATRX AUH B3GNT5 B4GALT1 B4GALT5 BABAM2 BACH1 BACH2 BATF BAZ1A BAZ2B BBS2 BCAS1 BCL2A1 BCL6 BET1 BET1L BID BIN1 BLTP1 BMP2K BNC2 BPTF BRD10 BRIP1 BTBD19 BTG2 C10orf90 C1D C1GALT1 C2CD2 C3 CACNA2D1 CADM1 CADM2 CAPZA2 CARM1 CARNS1 CASP4 CASP5 CBX7 CCDC112 CCDC186 CCDC88A CCL2 CCL3 CCL4 CCM2 CCND1 CCND3 CCNG2 CCNH CCNL1 CCR1 CCSAP CCSER2 CD14 CD22 CD274 CD300A CD40 CD44 CD58 CD9 CD93 CDC42BPA CDH19 CDH2 CDH20 CDK13 CDK14 CDK18 CDK19 CDKN1A CDKN2A CEACAM21 CEBPB CEMIP2 CEP85 CEP97 CEPT1 CERCAM CETN3 CH25H CHD6 CHI3L1 CHPT1 CHST11 CHSY1 CILK1 CLASP2 CLCN3 CLDND1 CLIP4 CLMN CMTM4 CMTM6 CNNM2 CNOT6L CNTN2 CNTNAP2 CNTNAP4 COBL COL15A1 COL4A5 COLGALT1 COLGALT2 CPEB2 CPEB4 CPNE5 CREBRF CRIM1 CRLS1 CSF2RB CSRP1 CTNNA2 CTNNA3 CTNND1 CTNND2 CTSC CUL1 CXCR4 CYB5R4 CYRIB CYTH4 DAAM2 DACT1 DAPK1 DCAF13 DCAF17 DDX10 DDX17 DDX21 DDX5 DENND1A DENND3 DENND4C DGLUCY DHRS13 DHX15 DIAPH3 DIP2C DISC1 DIXDC1 DLC1 DLG2 DMD DNAJB1 DNAJB2 DNAJC6 DNM3 DOCK1 DOCK10 DOCK3 DOCK4 DOCK5 DOCK9 DOK3 DOT1L DPP10 DPYSL5 DRC2 DSCAML1 DST DTNBP1 DUSP16 DYNC1I1 DYNC1I2 DYSF E2F3 EBI3 EDEM2 EDIL3 EEIG2 EEPD1 EHBP1 EHD4 EIF3A EIF4G3 ELAVL2 ELAVL3 ELMO1 ELOC EML4 ENOX1 ENPP2 EPB41L2 EPB41L3 ERBB4 ERBIN ERC2 ETS2 ETV6 EVA1C EXOC6 EXOC6B EXT1 EYA2 FA2H FAM114A1 FAM117B FAM124A FAM13C FAM149A FAM171A1 FAM241A FANCC FAT4 FAXDC2 FBN1 FBXL20 FBXL5 FBXL7 FBXO21 FBXO32 FBXO6 FBXW11 FCAR FCGBP FCGR1A FCGR3A FGFR2 FHOD1 FIGN FKBP5 FLI1 FLOT1 FLOT2 FLVCR2 FNBP4 FNDC3A FOLH1 FOSL2 FOXO3 FOXP1 FPR1 FPR3 FRMD5 FTL FUT9 FYB1 FYN FZD2 GAB1 GAB2 GADD45B GALM GALNS GALNT13 GAPVD1 GAREM1 GAS6 GBP1 GCA GCH1 GCLC GK GK3 GNAO1 GNB4 GNPTAB GOLGA4 GOLPH3 GPM6B GPNMB GPR137C GPR85 GPRC5B GPSM2 GRAMD1A GRB2 GREB1L GRID1 GRM3 GTF2IRD1 GTPBP2 GUCY1B1 HADH HAMP HAPLN2 HAT1 HCK HDAC11 HDAC4 HDAC5 HECA HECW2 HHIP HIBADH HID1 HIP1R HIPK2 HIPK3 HIVEP1 HIVEP2 HIVEP3 HLA-DRB1 HMGB2 HNRNPC HP1BP3 HRH2 HS6ST1 HSP90AA1 HSPB1 ICAM1 ID2 IER2 IER3 IFI16 IFNAR1 IFTAP IGF1R IGSF11 IKZF1 IKZF2 IL17RA IL1A IL1B IL1RAP IL1RAPL1 IL21R IL4I1 IL4R INF2 ING4 INPP5E INSR IPCEF1 IQGAP1 IQGAP2 IRAK2 IRF1 IRF8 ITGA2 ITGA9 ITGAV ITGB8 ITPR2 ITSN1 JAK3 JAKMIP2 JMY JUN KANK1 KAT2B KAT6A KAZN KCNAB1 KCNG2 KCNH8 KCNK13 KCNMB4 KCNQ3 KCTD1 KCTD8 KDM1B KDM6B KIAA0513 KIAA1755 KIF13A KIF6 KIFC3 KLF6 KLHL2 KLHL24 KLHL32 KLHL4 KLHL5 KLRD1 KPNB1 KRABD4 KSR1 LAMA2 LANCL1 LAP3 LARGE1 LARP4B LCP2 LDB3 LIFR LIG1 LILRB1 LIMCH1 LIMK2 LINC02210-CRHR1 LMNB1 LMO2 LMTK1 LONRF1 LPIN2 LRP1B LRP2 LRP4 LRRC63 LRRFIP2 LSAMP LSS LTA4H LTBR LYN MAGI2 MAL MAML2 MAN2A1 MANBA MAP2K6 MAP3K2 MAP3K4 MAP3K8 MAP4K5 MAP7 MAPKAPK3 MAPRE2 MAPT MARCHF1 MARCHF2 MARCKSL1 MBOAT2 MBP MCOLN1 MCOLN2 ME1 MEAF6 MEGF10 MEIS2 MFF MGAT4A MGAT5 MIDEAS MIDN MIS18BP1 MITF MKNK1 MLKL MLLT1 MLLT3 MLXIPL MMUT MOBP MOG MPDZ MPZL1 MRPL21 MRRF MSANTD4 MSH4 MSR1 MTHFD2 MTMR7 MXD4 MXI1 MYO1D MYO1G MYRF NAA25 NABP1 NAIP NALCN NAMPT NAV1 NAV2 NAV3 NCAM1 NCAM2 NCAPD2 NCF1 NCK2 NCKAP1 NEBL NECAB1 NECTIN2 NEK6 NEO1 NEURL2 NFASC NFATC2 NFIA NFIB NFIX NFKB1 NFKB2 NFKBIZ NHSL1 NIBAN1 NIPAL3 NIPBL NIPSNAP3B NKAIN2 NLGN1 NLRC4 NLRC5 NMI NOCT NOL10 NOP16 NOVA1 NPAS3 NPRL3 NR2C2 NR3C2 NRG3 NRXN3 NTM NTRK2 NUMB NUP153 OGFRL1 ORC4 OSBP2 OSBPL3 OTUD7A OTUD7B P2RY8 PACS2 PACSIN2 PAG1 PALD1 PALLD PALM2AKAP2 PANK1 PBX1 PCDH9 PCMTD2 PCNX1 PCSK6 PDCD1LG2 PDCD4 PDE1A PDE1C PDE3B PDE4DIP PDE7A PDE7B PDGFA PDK4 PEX5L PFKFB3 PGK1 PGM5 PHACTR3 PHC2 PHKA2 PHLDB1 PHLPP1 PHTF1 PHYHIPL PHYKPL PID1 PIEZO2 PIK3AP1 PIK3C2B PIM1 PIM3 PITPNB PITPNM2 PKP4 PLCL1 PLD5 PLEK PLEKHA1 PLEKHA7 PLEKHG2 PLEKHH1 PLK3 PLLP PLP1 PLPPR1 PLSCR1 PNISR POLR2F PON2 POU2F2 PPA1 PPARD PPFIA2 PPFIBP1 PPIF PPM1A PPM1H PPP1R12B PPP1R16B PPP1R3E PPP1R9A PPP2R2B PPP3CA PPP6R3 PRCP PRELID1 PREX2 PRIM2 PRIMPOL PRKAG2 PRKCA PRKD3 PROS1 PRR5 PRUNE2 PSTPIP2 PTGR1 PTN PTPN1 PTPN13 PTPN2 PTPRC PTPRD PTPRE PTPRG PTPRJ PTPRK PUS10 PWWP2A PXN PYGL R3HCC1L RAB30 RAB3C RAB3IL1 RABEP2 RAC1 RAD18 RAD21 RALGPS2 RANBP9 RAPGEF2 RAPGEF5 RASA1 RASAL2 RASGRF2 RASSF3 RASSF4 RASSF5 RASSF8 RB1 RBM47 RBMS1 RECK RELB REPS2 RERE RETREG1 REV3L RFTN2 RGS12 RGS16 RHBDF2 RICTOR RIMS1 RIPOR3 RNF130 RNF144A RNF144B RNF149 RNF168 RNF185 RNF213 RNF220 RNF24 ROCK1 RPL22L1 RPN2 RPS18 RPS21 RPS6KA5 RRAGD RRBP1 RSBN1L RSF1 RUBCNL RUNX1 RUNX2 S100A8 SAMD12 SAMSN1 SASH1 SBNO2 SCAMP1 SCD SCD5 SCN1B SEC14L5 SEC16A SECISBP2L SEH1L SELL SEMA3B SEMA6A SEMA6B SEPTIN11 SEPTIN7 SERPINB1 SERPINB9 SERPINF1 SESN1 SESTD1 SETBP1 SFMBT2 SGCD SGIP1 SGO2 SH2D4B SH3D19 SH3GL1 SH3GL3 SH3PXD2A SH3RF3 SH3TC2 SHC2 SHISA5 SHMT1 SHROOM4 SIGLEC9 SIK3 SIPA1L2 SLAIN1 SLC11A2 SLC12A9 SLC18B1 SLC1A3 SLC20A1 SLC22A15 SLC22A23 SLC24A2 SLC25A19 SLC25A37 SLC2A3 SLC2A5 SLC30A7 SLC31A1 SLC35E3 SLC44A1 SLC5A11 SLC6A8 SLC7A5 SLCO1A2 SLCO3A1 SLIT2 SMAD6 SMG7 SNAP91 SNX30 SOCS3 SOCS7 SORL1 SP100 SPATA6 SPATS2L SPECC1 SPOCK1 SPOCK3 SPON1 SPP1 SPPL3 SPRED1 SPTBN1 SPTLC2 SRCIN1 SRGAP1 SRGAP3 SRGN SRPK2 SRSF2 SSBP4 SSH1 ST18 ST3GAL6 STARD13 STARD8 STARD9 STING1 STK10 STK3 STK39 STOM STPG2 STX12 SUSD6 SYNE1 SYNJ2 TAB1 TARS1 TARS3 TBC1D14 TBC1D4 TBC1D7 TBC1D8 TCHH TCP11L2 TESC TF TFDP2 TFRC TGFB1 TGFBI TGFBR1 THBD THRB TICAM1 TIFA TLE3 TLN2 TLR2 TLR5 TM9SF4 TMC7 TMEFF2 TMEM131L TMEM144 TMEM163 TMEM176A TMEM176B TMEM183A TMEM245 TMEM65 TMEM70 TNFAIP3 TNFRSF10D TNFSF10 TNRC6B TNS1 TNS3 TOMM40 TOR3A TPM3 TPRG1 TRAF3 TRAF7 TRERF1 TRIM2 TRIM23 TRIM38 TRPC1 TSC22D1 TSC22D3 TSPAN14 TSPAN5 TTC21B TTC7A TTC8 TTLL7 TUBB4A TULP3 TUT4 TXNIP TYMP TYRO3 U2AF1 UBAP1 UBE2E2 UGCG UGT8 URB1 USP15 USP32 USP53 USP54 UST VASP VAV1 VAV3 VOPP1 VPS50 VPS8 VPS9D1 WARS1 WDFY3 WDR3 WHRN WLS XBP1 XKR4 XPO1 XPR1 XRCC5 XRN2 YAF2 YPEL2 YPEL3 ZBTB16 ZBTB20 ZBTB44 ZDHHC14 ZEB2 ZER1 ZFAND3 ZFHX4 ZFP36 ZFP36L2 ZFYVE16 ZHX3 ZMYM1 ZMYND8 ZNF155 ZNF25 ZNF345 ZNF365 ZNF536 ZNF704 ZNF706 ZNF717 ZNF787 ZNF804A ZNRF1
